Paper: PMC10758882
Source: Rummagene, which extracts columns of genes from supplementary tables. Genes are given as human symbols even where the study used another organism, and not in the table's order.

Column: mmc1.xlsx-Sheet1-Tag
Caption: Supplemental Table 1The 61 co-expressed angiogenesis-immune related genes (AIRGs) had a significant correlation with overall survival
Genes (61): LTB4R2, LILRB3, FCGR2B, GZMB, IL21R, LAT, CCL5, CXCL5, TYMP, MARCO, GAL, MMP9, AGER, TNFRSF18, ESM1, RNASE2, PAEP, XCL1, NOD2, IFNG, INSL3, FPR2, LTA, GDF6, TNFSF13B, EBI3, FABP5, BIRC5, TSLP, SEMA6D, ISG20, PTHLH, CHGA, KLRK1, CCL11, LPA, PLXNA4, CTLA4, IL11, CD72, IL2RA, RETN, FGF1, OSM, IL4, PRKCG, CXCL13, OASL, ANGPTL3, IL27, TACR1, AQP9, VTN, PTGER3, CRP, CSF3R, CCR10, PDCD1, HSPA6, TNFRSF25, LTB4R
